Gene lists read by software from the paper's tables and supplementary files (Rummagene). Names were converted to human gene symbols, whatever the organism studied; row order is not kept.

Genes (83): UGP2, SLC7A14, PDE4B, ARFGAP2, PDE7A, PDE8A, OSBPL1A, ATP2C2, PDE4D, PDE2A, PDE1A, PDE8B, PPP1R3D, EIF4G3, RAB35, PKNOX2, CSNK1G2, CDC5L, PDE1B, EIF4G2, PPP1R3C, YKT6, PPP1CC, SLC7A2, SLC12A2, PDE7B, RAB13, PCM1, ATP13A3, ATP13A5, PDE6B, RABAC1, RAB8B, OSBPL6, PDE5A, TRAPPC9, PPP1R3E, SLC36A2, OSBP2, YTHDF2, TGIF2, PDE11A, KLF11, PPP1CA, RAB8A, TGIF1, PDE4A, MEIS3, UBOX5, MKS1, TGIF2LX, PDE3B, YTHDF3, SLC36A4, PDE1C, ATP13A4, MEIS2, SLC36A3, NTHL1, MLST8, SLC7A3, SYVN1, SLC7A13, ZNF624, PPP1CB, SURF4, SEC31B, PDE3A, PPP1R3B, TRAPPC1, OSBPL2, RAB1A, SLC7A4, OSBPL3, OSBPL7, PDE6C, OSBP, PDE4C, COPG1, PDE9A, CSNK1G3, PDE6A, FBXW7
Column: v1.xml-Table_3-Yeast_Gene

Genes (46): KLF15, USP21, COPE, PPCDC, RABGGTA, COPG2, GOSR1, ATP13A2, OSBPL3, PPM1G, USP10, EIF4G1, RAB10, TBC1D20, SLC7A1, MEIS1, EGR3, YTHDF1, PPP6C, RABAC1, OSBPL1A, PDE10A, CILK1, PPP1R3A, FBXW7, ANKRD1, SURF4, AMFR, SEC31A, CAMK1G, SLC36A1, YKT6, PPP1CA, ARFGAP3, PUM1, TREH, DOLPP1, PPP1CC, G3BP2, TRAPPC9, CSNK1G1, UGP2, MLST8, ATP2C1, SLC35E1, PLK2
Column: v1.xml-Table_3-Human_ortholog_s

Paper: PMC2733244
